Paper: PMC11203858
Gene lists read by software from the paper's tables and supplementary files (Rummagene). Names were converted to human gene symbols, whatever the organism studied; row order is not kept.

Column: ijms-25-06758.nxml-Table_1-Gene
Genes (7): GATA4, ACTB, TNNT2, NKX2-5, ACTC1, HOPX, MEF2C
